Paper: PMC11884561 (part 1 of 2)
Gene lists read by software from the paper's tables and supplementary files (Rummagene). Names were converted to human gene symbols, whatever the organism studied; row order is not kept.

Column: ADVS-12-2411233-s007.xlsx-Sheet1-Unnamed_0
Genes (7): GP2 LTA LTB LYZ MUC2 TNF TNFSF11

Column: ADVS-12-2411233-s009.xlsx-Samples_anno3_DEGs-ensembl_gene_id
Genes (851): A1BG A2M ABCA1 ABCG2 ABHD17C ACAD11 ACE2 ACKR2 ACKR3 ACO2 ACP3 ACTA2 ACTG2 ACVRL1 ACY3 ADAM19 ADAM28 ADAM33 ADAMTS1 ADAMTS15 ADAMTS2 ADAMTS5 ADAMTS6 ADAMTSL4 ADGRA2 ADRA1D ADRB2 AEBP1 AFP AHRR AK5 AKAP12 AKR1B10 AKR1B15 AKR1C1 AKR1C2 AKR1C4 AKR7A3 AKR7L AKT3 ALDH1A3 ALDH1L2 ALDH3B2 ALDOB ALPG ALPI ALPP ANKRD22 ANKRD36C ANPEP ANTXR1 ANXA13 ANXA6 APBA2 APOA5 APOB APOBEC3A AQP10 AQP11 AQP12A AQP3 ARAP3 ARHGAP22 ARHGAP24 ARHGAP30 ARHGAP31 ARL4D ARRB2 ARSJ ASPH ATP10B ATP8B2 ATP8B3 ATR B3GNT6 B3GNT7 BASP1 BCAT1 BCL6 BDNF BGN BIRC7 BMAL2 BNIP5 BOC BTG2 C11orf96 C1R C1S C1orf167 C2CD4A C2CD4B C2CD4C C4BPA C4BPB C6orf141 CACNA1C CALCRL CALHM2 CALHM5 CARD14 CARD16 CARMIL2 CARNS1 CASP1 CASP10 CASP5 CAV1 CAVIN2 CBR1 CCBE1 CCDC187 CCDC33 CCDC8 CCDC80 CCK CCN1 CCN2 CCN4 CD109 CD248 CD274 CD44 CD47 CD53 CD55 CDH11 CDH13 CDH24 CDH3 CDIN1 CDKN2A CEACAM1 CEACAM20 CEACAM3 CEACAM8 CEBPD CELSR1 CENPP CEP112 CEP135 CEP170 CERCAM CFAP57 CFH CFI CFL2 CHAC1 CHCHD10 CHL1 CHN1 CHP2 CHRD CHRM2 CHST3 CHST4 CIB2 CIMAP2 CISD1 CITED1 CLCA4 CLDN11 CLDN15 CLEC11A CLEC2B CLIC5 CLIP3 CLMP CLSTN2 CMTM3 CNN1 CNRIP1 COL12A1 COL1A1 COL1A2 COL28A1 COL3A1 COL4A5 COL4A6 COL5A1 COL5A2 COL5A3 COL6A2 COL6A3 COL9A2 COLEC10 COLEC12 CORO2B CORO6 COX6B2 COX7A1 CPA2 CPED1 CPM CPO CPXM2 CREB3L3 CRIP2 CRISPLD2 CRYAB CSPG4 CST1 CTHRC1 CTSK CTXN1 CXCL2 CXCL3 CYGB CYP27A1 CYP2B6 CYP2C19 CYP2C9 CYP2D6 CYP4F12 CYP4F3 CYP4V2 CYSRT1 CYTH4 DAAM2 DCHS1 DCN DDC DDR2 DENND2A DEPP1 DGAT1 DHRS11 DHRS9 DIPK1B DKK1 DKK3 DLL4 DNAH5 DNALI1 DOCK10 DOK7 DPYD DPYSL3 DUOX2 DUOXA2 DUSP1 DZIP1 EDIL3 EDNRB EEF2K EGR1 EHD2 ELK3 EMID1 EMILIN1 EML1 EMP3 ENG ENKUR ENPP3 ENPP7 ENTPD3 EPHA4 ERFE ESPL1 ETS1 ETV1 EVC F10 F11 F2RL2 FADS6 FAM167A FAM171A2 FAM20C FAP FARP1 FAT4 FAXDC2 FBLN5 FBN1 FBN2 FCMR FERMT2 FEZ1 FFAR4 FGF1 FGF2 FGF5 FGF7 FGFR1 FHAD1 FHL1 FIBIN FJX1 FKBP10 FKBP14 FKBP5 FLNA FLNC FLT1 FLVCR1 FMN1 FMN2 FMO5 FN1 FOSL1 FOXF1 FOXF2 FRMD4B FRMD6 FST FSTL1 FTH1 FZD8 GADD45B GBA3 GBP4 GC GDPD2 GGT5 GJA1 GLI2 GLIPR1 GLIPR2 GLO1 GLRA2 GLT8D2 GMFG GNA14 GNA15 GNB4 GNG11 GNG2 GOLM1 GPR176 GPR20 GPR3 GPR37 GPRC5D GPSM1 GPSM3 GPX4 GPX8 GRAMD2A GREM1 GREM2 GRHL1 GRID2 GRIN3B GSTM5 GYPC H1-4 H2BC9 H4C8 HAAO HACL1 HAS2 HCN2 HDGFL3 HEBP1 HEG1 HELB HGF HIP1 HK1 HK2 HMGA2 HOMER3 HOXB2 HOXB3 HOXB5 HOXB6 HOXB7 HS3ST3A1 HS3ST3B1 HSD17B2 HSPB6 HTR1D HTR3A HTRA1 HTRA3 ICAM3 ID4 IER3 IFITM1 IFITM2 IFITM3 IGF2 IGFBP1 IGFBP5 IGFBP6 IGFBP7 IL10RA IL11 IL13RA2 IL15RA IL17C IL17REL IL1R1 IL1RAP IL33R IL34 IL6 IMPDH1 INHBA INMT INPP5J INSC IRAG1 IRAK3 ITGA1 ITGA11 ITGA4 ITGA5 ITGA7 ITGA8 ITGAL ITGB3 KATNAL1 KAZN KCNAB2 KCNJ2 KCTD12 KCTD15 KIAA1755 KIF21B KIF26A KIRREL3 KITLG KLF2 KLHL5 KRABD3 KRT16 KRT17 KRT6A KRT6B KRTAP1-5 KRTAP2-3 L1CAM LAMA1 LAMC2 LARP6 LAYN LCN2 LDOC1 LEAP2 LEF1 LETM2 LGALS1 LHFPL6 LIMCH1 LIMD2 LIMS2 LMCD1 LOC102724428 LOC124902694 LOC728392 LOX LOXL2 LRG1 LRP12 LRRC10B LRRC17 LRRC4 LRRC8C LTBP2 LY6D LYPD5 MAB21L2 MAF MAFB MAGEH1 MAML2 MAOB MAP1A MAP1B MAP2 MAPK11 MAPK12 MARCHF4 MASP1 MB MCAM MCUB MDFI MEI1 MEIS3 MELTF MEP1A MEP1B MESP2 MFNG MITF MMP1 MMP10 MMP12 MMP17 MMP2 MMP3 MN1 MORN1 MOXD1 MPDZ MRAS MRC2 MRGPRF MRO MS4A10 MSC MSN MSRB3 MT1X MT2A MTARC1 MTTP MUC1 MUC12 MUC2 MUC4 MXRA5 MYBL2 MYO1A MYO5A NAALADL1 NACAD NAGS NAT2 NAV3 NCOA7 NCS1 NEGR1 NEMP2 NES NEU4 NEURL1B NEURL3 NEXN NFKBIZ NIBAN1 NID1 NKD2 NLGN2 NLN NLRP1 NNMT NOG NOP2 NOS2 NOTCH1 NOTCH2 NR1I3 NR2F1 NR4A2 NRG1 NRIP3 NSG1 NTM NTN4 NTSR1 NUPR1 OGFRL1 OIT3 OLFML2A OLFML3 OSMR OTOP2 OXER1 OXT P2RX6 P2RY6 P3H2 PAEP PAMR1 PANX2 PAPPA PARM1 PARP9 PCDH18 PCDH7 PCDH9 PDCD1LG2 PDE1C PDGFRA PDGFRB PDPN PDZK1 PDZK1IP1 PDZRN3 PGBD2 PHLDB2 PHLPP2 PI4K2B PID1 PIEZO2 PIGZ PIM3 PITX1 PKIA PLA2G2A PLAGL1 PLAT PLAU PLEKHF1 PLEKHG7 PLEKHO2 PLK2 PLSCR1 PMAIP1 PNMA2 POPDC1 POPDC3 PORCN POSTN POU2F2 PPP2R2C PRDM8 PREPL PRICKLE1 PRICKLE2 PRKAR2B PRKD1 PRKG1 PRR16 PRRX1 PRRX2 PRSS27 PRUNE2 PSG5 PTGES PTGS1 PTGS2 PTH2R PTN PTPRS PTX3 PXDN PXMP2 RAB36 RARRES2 RASAL1 RASD2 RASSF8 RBMS3 RBP2 RDH5 RDX REEP2 REM2 RFLNB RFTN1 RFTN2 RFX2 RGS19 RGS2 RGS20 RGS4 RHOB RIMS3 RIPOR3 RNF183 RNF215 RRAD RSKR RYR2 S100A5 S1PR3 SACK1A SALL1 SAMD11 SBNO2 SCAPER SCARA3 SCARF2 SCN9A SCUBE1 SDC2 SELPLG SEMA6A SEPTIN5 SERPINA1 SERPINA3 SERPINA5 SERPINB4 SERPINB7 SERPINE1 SERPINF1 SERPINF2 SERPING1 SFRP1 SFRP5 SGCE SGIP1 SGK1 SH2D1B SH3PXD2B SHC2 SHC3 SI SIK1 SLC15A3 SLC16A6 SLC22A4 SLC23A3 SLC25A34 SLC26A3 SLC28A1 SLC28A2 SLC28A3 SLC2A3 SLC36A1 SLC39A5 SLC43A1 SLC43A2 SLC45A4 SLC46A1 SLC46A3 SLC51A SLC5A1 SLC5A11 SLC5A4 SLC6A14 SLC6A19 SLC7A5 SLC7A9 SLC8A1 SLITRK5 SLITRK6 SLURP2 SMIM24 SMIM32 SMLR1 SMTN SMURF2 SNAI2 SNPH SOCS2 SOCS3 SORBS1 SOWAHC SPAG5 SPARC SPDYA SPOCD1 SPOCK1 SPON2 SPRR1B SRM SRPX SRPX2 SSC5D SSUH2 ST3GAL4 ST3GAL5 ST6GALNAC2 STARD13 STARD9 STAT5A STC1 STC2 STEAP4 STING1 STMN2 STMN3 STRA6 STRIP2 STS SULT1A2 SULT2A1 SVEP1 SYDE1 SYNE1 SYT11 TANGO6 TBX2 TCEAL7 TCF21 TCF4 TCN1 TEK TFAP2C TFPI2 TGFB1I1 TGFBI TGM2 THBS2 THSD4 THY1 TIMP3 TIPARP TMC1 TMEM100 TMEM106A TMEM119 TMEM132A TMEM132E TMEM156 TMEM158 TMEM176A TMEM176B TMEM47 TMPRSS13 TMT1B TNC TNFAIP8 TNFRSF13C TNFRSF19 TNFRSF6B TPM2 TREH TREM1 TRIM46 TRMT9B TRPA1 TRPS1 TRPV2 TSEN2 TSHZ3 TSPAN4 TSPYL5 TUBA1A TWIST2 UCHL1 UFSP1 UGT1A1 UGT2A3 UHRF1 ULBP1 ULBP2 UNC5CL UNC93A USP44 VASN VAT1L VCAN VEGFC VGLL3 VIM VSNL1 VTCN1 VWA1 WFDC1 WNT1 WNT5A WNT5B XDH XPNPEP2 ZBP1 ZC3H12C ZCCHC24 ZEB1 ZEB2 ZG16 ZNF185 ZNF385A ZNF469

Column: ADVS-12-2411233-s009.xlsx-Samples_anno3_DEGs-external_gene_name
Genes (848): A1BG A2M ABCA1 ABCG2 ABHD17C ACAD11 ACE2 ACKR2 ACKR3 ACO2 ACP3 ACTA2 ACTG2 ACVRL1 ACY3 ADAM19 ADAM28 ADAM33 ADAMTS1 ADAMTS15 ADAMTS2 ADAMTS5 ADAMTS6 ADAMTSL4 ADGRA2 ADRA1D ADRB2 AEBP1 AFP AHRR AK5 AKAP12 AKR1B10 AKR1B15 AKR1C1 AKR1C2 AKR1C4 AKR7A3 AKR7L AKT3 ALDH1A3 ALDH1L2 ALDH3B2 ALDOB ALPG ALPI ALPP ANKRD22 ANKRD36C ANPEP ANTXR1 ANXA13 ANXA6 APBA2 APOA5 APOB APOBEC3A AQP10 AQP11 AQP12A AQP3 ARAP3 ARHGAP22 ARHGAP24 ARHGAP30 ARHGAP31 ARL4D ARRB2 ARSJ ASPH ATP10B ATP8B2 ATP8B3 ATR B3GNT6 B3GNT7 BASP1 BCAT1 BCL6 BDNF BGN BIRC7 BMAL2 BNIP5 BOC BTG2 C11orf96 C1R C1S C1orf167 C2CD4A C2CD4B C2CD4C C4BPA C4BPB C6orf141 CACNA1C CALCRL CALHM2 CALHM5 CARD14 CARD16 CARMIL2 CARNS1 CASP1 CASP10 CASP5 CAV1 CAVIN2 CBR1 CCBE1 CCDC187 CCDC33 CCDC8 CCDC80 CCK CCN1 CCN2 CCN4 CD109 CD248 CD274 CD44 CD47 CD53 CD55 CDH11 CDH13 CDH24 CDH3 CDIN1 CDKN2A CEACAM1 CEACAM20 CEACAM3 CEACAM8 CEBPD CELSR1 CENPP CEP112 CEP135 CEP170 CERCAM CFAP57 CFH CFI CFL2 CHAC1 CHCHD10 CHL1 CHN1 CHP2 CHRD CHRM2 CHST3 CHST4 CIB2 CIMAP2 CISD1 CITED1 CLCA4 CLDN11 CLDN15 CLEC11A CLEC2B CLIC5 CLIP3 CLMP CLSTN2 CMTM3 CNN1 CNRIP1 COL12A1 COL1A1 COL1A2 COL28A1 COL3A1 COL4A5 COL4A6 COL5A1 COL5A2 COL5A3 COL6A2 COL6A3 COL9A2 COLEC10 COLEC12 CORO2B CORO6 COX6B2 COX7A1 CPA2 CPED1 CPM CPO CPXM2 CREB3L3 CRIP2 CRISPLD2 CRYAB CSPG4 CST1 CTHRC1 CTSK CTXN1 CXCL2 CXCL3 CYGB CYP27A1 CYP2B6 CYP2C19 CYP2C9 CYP2D6 CYP4F12 CYP4F3 CYP4V2 CYSRT1 CYTH4 DAAM2 DCHS1 DCN DDC DDR2 DENND2A DEPP1 DGAT1 DHRS11 DHRS9 DIPK1B DKK1 DKK3 DLL4 DNAH5 DNALI1 DOCK10 DOK7 DPYD DPYSL3 DUOX2 DUOXA2 DUSP1 DZIP1 EDIL3 EDNRB EEF2K EGR1 EHD2 ELK3 EMID1 EMILIN1 EML1 EMP3 ENG ENKUR ENPP3 ENPP7 ENTPD3 EPHA4 ERFE ESPL1 ETS1 ETV1 EVC F10 F11 F2RL2 FADS6 FAM167A FAM171A2 FAM20C FAP FARP1 FAT4 FAXDC2 FBLN5 FBN1 FBN2 FCMR FERMT2 FEZ1 FFAR4 FGF1 FGF2 FGF5 FGF7 FGFR1 FHAD1 FHL1 FIBIN FJX1 FKBP10 FKBP14 FKBP5 FLNA FLNC FLT1 FLVCR1 FMN1 FMN2 FMO5 FN1 FOSL1 FOXF1 FOXF2 FRMD4B FRMD6 FST FSTL1 FTH1 FZD8 GADD45B GBA3 GBP4 GC GDPD2 GGT5 GJA1 GLI2 GLIPR1 GLIPR2 GLO1 GLRA2 GLT8D2 GMFG GNA14 GNA15 GNB4 GNG11 GNG2 GOLM1 GPR176 GPR20 GPR3 GPR37 GPRC5D GPSM1 GPSM3 GPX4 GPX8 GRAMD2A GREM1 GREM2 GRHL1 GRID2 GRIN3B GSTM5 GYPC H1-4 H2BC9 H4C8 HAAO HACL1 HAS2 HCN2 HDGFL3 HEBP1 HEG1 HELB HGF HIP1 HK1 HK2 HMGA2 HOMER3 HOXB2 HOXB3 HOXB5 HOXB6 HOXB7 HS3ST3A1 HS3ST3B1 HSD17B2 HSPB6 HTR1D HTR3A HTRA1 HTRA3 ICAM3 ID4 IER3 IFITM1 IFITM2 IFITM3 IGF2 IGFBP1 IGFBP5 IGFBP6 IGFBP7 IL10RA IL11 IL13RA2 IL15RA IL17C IL17REL IL1R1 IL1RAP IL33R IL34 IL6 IMPDH1 INHBA INMT INPP5J INSC IRAG1 IRAK3 ITGA1 ITGA11 ITGA4 ITGA5 ITGA7 ITGA8 ITGAL ITGB3 KATNAL1 KAZN KCNAB2 KCNJ2 KCTD12 KCTD15 KIAA1755 KIF21B KIF26A KIRREL3 KITLG KLF2 KLHL5 KRABD3 KRT16 KRT17 KRT6A KRT6B KRTAP1-5 KRTAP2-3 L1CAM LAMA1 LAMC2 LARP6 LAYN LCN2 LDOC1 LEAP2 LEF1 LETM2 LGALS1 LHFPL6 LIMCH1 LIMD2 LIMS2 LMCD1 LOX LOXL2 LRG1 LRP12 LRRC10B LRRC17 LRRC4 LRRC8C LTBP2 LY6D LYPD5 MAB21L2 MAF MAFB MAGEH1 MAML2 MAOB MAP1A MAP1B MAP2 MAPK11 MAPK12 MARCHF4 MASP1 MB MCAM MCUB MDFI MEI1 MEIS3 MELTF MEP1A MEP1B MESP2 MFNG MITF MMP1 MMP10 MMP12 MMP17 MMP2 MMP3 MN1 MORN1 MOXD1 MPDZ MRAS MRC2 MRGPRF MRO MS4A10 MSC MSN MSRB3 MT1X MT2A MTARC1 MTTP MUC1 MUC12 MUC2 MUC4 MXRA5 MYBL2 MYO1A MYO5A NAALADL1 NACAD NAGS NAT2 NAV3 NCOA7 NCS1 NEGR1 NEMP2 NES NEU4 NEURL1B NEURL3 NEXN NFKBIZ NIBAN1 NID1 NKD2 NLGN2 NLN NLRP1 NNMT NOG NOP2 NOS2 NOTCH1 NOTCH2 NR1I3 NR2F1 NR4A2 NRG1 NRIP3 NSG1 NTM NTN4 NTSR1 NUPR1 OGFRL1 OIT3 OLFML2A OLFML3 OSMR OTOP2 OXER1 OXT P2RX6 P2RY6 P3H2 PAEP PAMR1 PANX2 PAPPA PARM1 PARP9 PCDH18 PCDH7 PCDH9 PDCD1LG2 PDE1C PDGFRA PDGFRB PDPN PDZK1 PDZK1IP1 PDZRN3 PGBD2 PHLDB2 PHLPP2 PI4K2B PID1 PIEZO2 PIGZ PIM3 PITX1 PKIA PLA2G2A PLAGL1 PLAT PLAU PLEKHF1 PLEKHG7 PLEKHO2 PLK2 PLSCR1 PMAIP1 PNMA2 POPDC1 POPDC3 PORCN POSTN POU2F2 PPP2R2C PRDM8 PREPL PRICKLE1 PRICKLE2 PRKAR2B PRKD1 PRKG1 PRR16 PRRX1 PRRX2 PRSS27 PRUNE2 PSG5 PTGES PTGS1 PTGS2 PTH2R PTN PTPRS PTX3 PXDN PXMP2 RAB36 RARRES2 RASAL1 RASD2 RASSF8 RBMS3 RBP2 RDH5 RDX REEP2 REM2 RFLNB RFTN1 RFTN2 RFX2 RGS19 RGS2 RGS20 RGS4 RHOB RIMS3 RIPOR3 RNF183 RNF215 RRAD RSKR RYR2 S100A5 S1PR3 SACK1A SALL1 SAMD11 SBNO2 SCAPER SCARA3 SCARF2 SCN9A SCUBE1 SDC2 SELPLG SEMA6A SEPTIN5 SERPINA1 SERPINA3 SERPINA5 SERPINB4 SERPINB7 SERPINE1 SERPINF1 SERPINF2 SERPING1 SFRP1 SFRP5 SGCE SGIP1 SGK1 SH2D1B SH3PXD2B SHC2 SHC3 SI SIK1 SLC15A3 SLC16A6 SLC22A4 SLC23A3 SLC25A34 SLC26A3 SLC28A1 SLC28A2 SLC28A3 SLC2A3 SLC36A1 SLC39A5 SLC43A1 SLC43A2 SLC45A4 SLC46A1 SLC46A3 SLC51A SLC5A1 SLC5A11 SLC5A4 SLC6A14 SLC6A19 SLC7A5 SLC7A9 SLC8A1 SLITRK5 SLITRK6 SLURP2 SMIM24 SMIM32 SMLR1 SMTN SMURF2 SNAI2 SNPH SOCS2 SOCS3 SORBS1 SOWAHC SPAG5 SPARC SPDYA SPOCD1 SPOCK1 SPON2 SPRR1B SRM SRPX SRPX2 SSC5D SSUH2 ST3GAL4 ST3GAL5 ST6GALNAC2 STARD13 STARD9 STAT5A STC1 STC2 STEAP4 STING1 STMN2 STMN3 STRA6 STRIP2 STS SULT1A2 SULT2A1 SVEP1 SYDE1 SYNE1 SYT11 TANGO6 TBX2 TCEAL7 TCF21 TCF4 TCN1 TEK TFAP2C TFPI2 TGFB1I1 TGFBI TGM2 THBS2 THSD4 THY1 TIMP3 TIPARP TMC1 TMEM100 TMEM106A TMEM119 TMEM132A TMEM132E TMEM156 TMEM158 TMEM176A TMEM176B TMEM47 TMPRSS13 TMT1B TNC TNFAIP8 TNFRSF13C TNFRSF19 TNFRSF6B TPM2 TREH TREM1 TRIM46 TRMT9B TRPA1 TRPS1 TRPV2 TSEN2 TSHZ3 TSPAN4 TSPYL5 TUBA1A TWIST2 UCHL1 UFSP1 UGT1A1 UGT2A3 UHRF1 ULBP1 ULBP2 UNC5CL UNC93A USP44 VASN VAT1L VCAN VEGFC VGLL3 VIM VSNL1 VTCN1 VWA1 WFDC1 WNT1 WNT5A WNT5B XDH XPNPEP2 ZBP1 ZC3H12C ZCCHC24 ZEB1 ZEB2 ZG16 ZNF185 ZNF385A ZNF469

Column: ADVS-12-2411233-s002.xlsx-DEGs_EMFvsE-ensembl_gene_id
Genes (1284): A1BG A2M AADAC ABCA1 ABCG2 ABCG5 ABI3 ACE ACKR3 ACP3 ACTA2 ACTG2 ACTN1 ACTRT3 ACY3 ADA2 ADAM12 ADAM19 ADAM28 ADAM33 ADAMDEC1 ADAMTS1 ADAMTS10 ADAMTS12 ADAMTS2 ADAMTS4 ADAMTS5 ADAMTS7 ADAMTSL4 ADGRA2 ADGRE1 ADGRE3 ADGRL2 ADRB2 AEBP1 AEN AFAP1L1 AGAP2 AHRR AIF1 AJAP1 AK5 AKAP12 AKR1B1 AKR1B10 AKR1C4 AKT3 ALDH1L2 ALDH3B2 ALDOB ALPG ALPP AMOTL2 ANGPT1 ANGPTL2 ANKDD1A ANKFN1 ANKRD22 ANKRD36C ANO4 ANPEP ANTXR1 ANXA13 ANXA6 APBA2 APOE AQP11 AQP3 AQP5 AQP7 AQP9 ARAP3 ARHGAP22 ARHGAP23 ARHGAP24 ARHGAP25 ARHGAP30 ARHGAP31 ARHGAP9 ARHGDIB ARHGEF25 ARHGEF6 ARL4D ARMCX2 ARSI ARSJ AS3MT ASF1B ASPH ASPM ATF7IP2 ATOH8 ATP10B ATP8B2 AURKB B3GNT7 BAG2 BASP1 BCAT1 BCL2A1 BCL6 BCO1 BDNF BGN BHMT2 BIRC5 BIRC7 BLM BMAL2 BNC1 BNC2 BNIP5 BOC BPHL BTK BTN1A1 C11orf96 C14orf132 C1QA C1QB C1QC C1QTNF12 C1R C1S C1orf162 C21orf91 C2CD4B C3AR1 C3orf18 C3orf70 C5AR1 CACNA1C CACNB1 CALHM2 CALHM5 CALU CAMK1 CAMK1D CARD14 CARD9 CARMIL2 CARNS1 CASP1 CASP10 CASP5 CAV1 CAVIN2 CAVIN3 CBLN2 CBR1 CCBE1 CCDC102B CCDC33 CCDC40 CCDC71L CCDC74A CCDC8 CCDC80 CCK CCL2 CCL3 CCL3L3 CCL4 CCL7 CCL8 CCN1 CCN2 CCN4 CCNB2 CCR1 CCR5 CD101 CD109 CD14 CD163 CD163L1 CD209 CD248 CD274 CD300A CD300E CD300LB CD300LF CD33 CD38 CD4 CD44 CD48 CD52 CD53 CD55 CD84 CD86 CD93 CDC14A CDC42EP3 CDH11 CDH13 CDH2 CDH3 CDH6 CDIN1 CDK14 CEACAM1 CEACAM8 CEBPD CELSR1 CENPA CENPK CEP112 CEP170 CEP85L CERCAM CFAP57 CFAP65 CFH CFI CFL2 CFP CH25H CHAC1 CHI3L1 CHIT1 CHL1 CHN1 CHP2 CHRD CHRM2 CHST3 CIB2 CIBAR1 CIITA CIP2A CISD1 CITED1 CITED4 CLCA4 CLDN11 CLDN15 CLEC11A CLEC2B CLEC4E CLEC5A CLEC7A CLIP3 CLK1 CLMP CMKLR1 CMTM3 CNIH2 CNKSR3 CNN1 CNRIP1 CNTF CNTFR CNTLN COL12A1 COL1A1 COL1A2 COL3A1 COL4A5 COL4A6 COL5A1 COL5A2 COL6A2 COL6A3 COL8A1 COL8A2 COLEC10 COLEC12 COPZ2 CORO1A CORO2B COX7A1 CPED1 CPM CPXM2 CPZ CR1 CREB3L3 CRIP2 CRISPLD2 CRYAB CRYBB3 CSF2RA CSF2RB CSF3R CSPG4 CSRP2 CST1 CSTA CTF1 CTHRC1 CTPS1 CTSK CTXN1 CXCL11 CXCL14 CXCL2 CXCL3 CXCL8 CXCR4 CYBB CYGB CYP17A1 CYP1B1 CYP26B1 CYP2B6 CYP2C19 CYP2C9 CYP2D6 CYRIA CYTH4 DBN1 DCANP1 DCHS1 DCN DCSTAMP DDC DDIT4 DDR2 DDX28 DENND2A DEPP1 DGAT1 DHRS11 DIRAS2 DKK1 DKK3 DLC1 DLGAP5 DLK2 DLL4 DNAH5 DNAH8 DNALI1 DNMT1 DNMT3B DOCK10 DOCK2 DOCK8 DOK2 DPEP2 DPF3 DPYD DPYSL3 DPYSL4 DRAM1 DSEL DTL DTX3 DUOX2 DUOXA2 DUSP1 DUSP2 DZIP1 E2F7 EDA2R EDIL3 EDNRA EDNRB EFS EGR1 EGR2 EHD2 EHD3 ELK3 ELMO1 ELOVL4 EMID1 EMILIN1 EMILIN2 EML1 EMP3 ENG ENKUR ENTPD3 EPHA4 EPHB2 EPHB3 ERFE ETNK2 ETS1 ETV1 EVC EVI2A EYS F10 F2RL2 FABP2 FABP5 FADS6 FAM120C FAM124A FAM167A FAM171B FAM20C FAM43A FAM47E FAM78A FANCA FAP FARP1 FAT4 FBLN1 FBLN2 FBLN5 FBN1 FBN2 FBXL7 FBXO5 FCAR FCER1G FCGR1A FCGR2A FCGR2B FCGR3A FCMR FCN1 FERMT2 FERMT3 FES FEZ1 FGD3 FGF1 FGF2 FGF5 FGF7 FGFR1 FGR FHAD1 FHL1 FHL3 FIBIN FILIP1L FJX1 FKBP10 FKBP14 FKBP5 FKBP7 FLI1 FLNA FLNC FLT1 FLVCR1 FMN2 FMNL1 FMO5 FN1 FOSB FOSL1 FOXF1 FOXF2 FOXM1 FPR1 FPR2 FPR3 FRMD1 FRMD4B FRMD6 FSTL1 FTH1 FXYD6 FYB1 FZD2 FZD8 G0S2 GADD45B GAL GALNT15 GAS7 GBA3 GBP4 GCAT GDA GFRA1 GGT5 GIMAP4 GIMAP6 GINS4 GIPC3 GJA1 GLI2 GLI3 GLIPR1 GLIPR2 GLRA2 GLT8D2 GMFG GNA15 GNB4 GNG11 GNG2 GOLM1 GPATCH4 GPNMB GPR161 GPR176 GPR183 GPR20 GPR3 GPR34 GPR37 GPR75 GPR84 GPRC5D GPSM1 GPSM3 GPX2 GPX4 GPX8 GRAMD2A GREM1 GREM2 GRID2 GSTM5 GYPC H2BC9 H4C16 H4C8 HAAO HACD4 HACL1 HAMP HAS2 HAVCR2 HCK HCLS1 HCST HDGFL3 HEG1 HELB HGF HHEX HIP1 HK1 HK3 HLA-DPA1 HLA-DQA1 HLA-DRB5 HLX HMGA2 HOMER3 HOXB2 HOXB3 HOXB4 HOXB5 HOXB6 HPDL HPGDS HS3ST3A1 HS3ST3B1 HSD17B2 HSPB6 HSPE1-MOB4 HTR1D HTR3A HTRA1 HTRA3 HVCN1 ID4 IER3 IFFO1 IFI16 IFI30 IFITM1 IFITM2 IFITM3 IFT38 IFT56 IGDCC4 IGF2 IGFBP1 IGFBP5 IGFBP6 IGFBP7 IGIP IGSF6 IKZF1 IL10RA IL11 IL13RA2 IL15RA IL16 IL17REL IL1R1 IL27RA IL33R IL4I1 IL6 IL7R IMPDH1 INA INHBA INHBB INMT INPP5J INSYN2B IRAG2 IRAK3 ISLR ITGA1 ITGA11 ITGA4 ITGA5 ITGA8 ITGAX ITGB2 ITGB3 ITGB7 ITGBL1 ITPRIP JAKMIP2 JAM3 KATNAL1 KAZN KCNAB2 KCNE4 KCNJ2 KCNQ4 KCTD12 KCTD15 KHDRBS3 KHK KIAA0040 KIAA1614 KIAA1755 KIF11 KIF18A KIF20A KIF23 KIT KITLG KLF10 KLF11 KLF2 KLF8 KLHL5 KLHL6 KLK1 KPNA2 KRABD3 KRT16 KRT6A KRT6B KRTAP1-5 KRTAP2-3 KYNU L1CAM LAIR1 LAMA1 LAMB1 LAMC1 LAPTM5 LARP6 LASP1NB LAYN LCN2 LCP1 LCP2 LDOC1 LEAP2 LGALS1 LHFPL6 LILRA1 LILRA2 LILRA5 LILRA6 LILRB1 LILRB2 LILRB3 LILRB4 LILRB5 LIMCH1 LIMD2 LIMS2 LIN7A LINGO3 LMCD1 LMO2 LOC102724428 LOC728392 LOX LOXL2 LOXL3 LPL LRCH2 LRP11 LRP12 LRRC17 LRRC25 LRRC73 LRRC8C LRRK2 LRRN3 LSMEM1 LSP1 LST1 LTB4R2 LTBP2 LTV1 LY6D LY86 LY96 MAB21L2 MAF MAFB MAGEH1 MAK16 MALRD1 MAML2 MAMLD1 MAN1C1 MAP10 MAP1A MAP1B MAP2 MAPK11 MAPK12 MARCHF4 MARCO MATK MB MCAM MCM10 MCM4 MCTP1 MDFI MEI1 MEIS3 MEP1B MFAP2 MFAP4 MICU3 MINAR1 MITF MMP17 MMP2 MMP3 MMP9 MN1 MNDA MOXD1 MPDZ MPEG1 MPP2 MRAS MRC1 MRC2 MRGPRF MS4A10 MS4A15 MS4A4A MS4A6A MS4A7 MSC MSN MSR1 MSRB3 MT1E MT1H MT1X MT2A MTARC1 MTBP MTSS2 MTTP MUC1 MUC4 MYBL1 MYBL2 MYC MYO1A MYO1F MYO1G MYO5A MYOT NACAD NAGS NAV2 NAV3 NBPF10 NCAPG NCF1 NCF4 NCKAP1L NCOA7 NCS1 NDC80 NEGR1 NES NEURL1B NEURL3 NEXN NFAM1 NFKBIZ NHLRC1 NIBAN1 NID1 NKAIN3 NKD2 NLGN2 NLGN3 NLRC4 NLRP1 NLRP3 NME1 NNMT NOG NOL6 NOP2 NOP56 NOS2 NOTCH1 NOTCH2 NR1I3 NR2F1 NR4A1 NR4A2 NREP NRG1 NRIP3 NRP1 NRROS NSG1 NT5DC2 NTM NTN4 NTSR1 NUAK2 NUPR1 NWD1 NXPE3 NYNRIN OAS2 ODC1 OGFRL1 OIT3 OLFML2B OLFML3 OSCAR OSMR OTC OXER1 P2RY13 P3H2 PAEP PAMR1 PANX2 PAPPA PARVB PARVG PBLD PCDH18 PCDH7 PCDH9 PDCD1LG2 PDE1C PDE4B PDGFRA PDGFRB PDPN PDZK1 PDZK1IP1 PDZRN3 PECAM1 PGBD2 PHETA2 PHGDH PHLPP2 PI4K2B PIEZO2 PIGW PIK3CG PIK3R5 PITX1 PKLR PLA2G12B PLA2G2A PLAGL1 PLAT PLAU PLCB2 PLEK PLEKHF1 PLEKHO1 PLEKHO2 PLK2 PLSCR1 PLTP PLXND1 PMAIP1 PNMA2 PNMA8A PNPLA1 POGLUT3 POLQ POLR3G POPDC1 POPDC3 POSTN POU2F2 PP2D1 PPIL1 PPP1R3F PPP2R2C PPT1 PRAM1 PRC1 PRDX6 PREX1 PRICKLE1 PRICKLE2 PRKAR2B PRKCB PRKD1 PRKG1 PRR11 PRR16 PRR5-ARHGAP8 PRRX1 PRRX2 PRSS27 PRUNE2 PSAT1 PSD PSG4 PSMC3IP PTGER3 PTGES PTGFR PTGIR PTGIS PTGS1 PTGS2 PTH2R PTN PTPN13 PTPN7 PTPRC PTPRO PTPRS PTX3 PXDN PYGL QKI RAB23 RAB36 RARRES2 RASAL1 RASAL3 RASGRP3 RASGRP4 RASSF8 RBMS3 RBP2 RCSD1 RDX RECK REEP2 REM2 RFC3 RFLNB RFTN1 RGCC RGMB RGS16 RGS19 RGS2 RGS20 RGS5 RHBDF2 RHOB RIMS3 RIPOR3 RNASE2 RNF130 RNF144B RNF183 ROBO2 RRAD RRS1 RSKR RSRP1 RTN1 RUNX2 S100A5 S100A8 S100A9 S100B S1PR3 SACK1A SACK1D SALL1 SAMD11 SAMSN1 SASH3 SCAPER SCARA3 SCARF2 SCIMP SCN1B SCN9A SCUBE1 SDC2 SDK1 SDK2 SELENOM SELPLG SEMA4A SEMA6A SEMA6B SEMA6C SEPTIN5 SERPINA1 SERPINA3 SERPINA5 SERPINB3 SERPINB4 SERPINE1 SERPINF1 SERPINF2 SERPING1 SERTAD4 SFRP1 SFRP5 SGCE SGIP1 SGK1 SH3PXD2B SHC3 SHOX2 SI SIGLEC1 SIGLEC10 SIGLEC11 SIGLEC14 SIGLEC7 SIGLEC9 SIK1 SIRPB2 SIX1 SIX4 SKA1 SKA3 SLA SLAMF7 SLAMF8 SLC12A5 SLC15A3 SLC16A6 SLC17A4 SLC1A3 SLC1A5 SLC23A3 SLC26A3 SLC28A1 SLC28A2 SLC2A10 SLC2A3 SLC2A5 SLC30A4 SLC36A1 SLC3A1 SLC43A3 SLC45A4 SLC46A1 SLC46A3 SLC51A SLC51B SLC5A1 SLC6A14 SLC6A19 SLC6A4 SLC6A9 SLC7A5 SLC8A1 SLC9B2 SLFN12 SLITRK5 SLITRK6 SLURP2 SMAD9 SMARCA1 SMIM24 SMLR1 SMTN SMURF2 SNAI1 SNAI2 SNPH SNX20 SOCS1 SOCS2 SOCS3 SOWAHC SOWAHD SOX9 SPARC SPI1 SPN SPOCD1 SPOCK1 SPOCK2 SPON2 SPP1 SPRY2 SRGN SRM SRPX SRPX2 SSC5D SSUH2 ST3GAL5 ST6GALNAC2 ST8SIA4 STAB1 STAC STARD13 STC1 STC2 STEAP3 STEAP4 STING1 STKLD1 STMN1 STMN2 STMN3 STRA6 STRIP2 STS SULF1 SULT1A2 SV2A SVEP1 SYDE1 SYNC SYNE1 SYT1 SYT11 TAMALIN TANGO6 TBC1D10C TBX10 TBX2 TCEAL3 TCEAL7 TCF21 TCF4 TCN1 TEK TENT5B TFAP2C TFEC TFPI2 TGFB1I1 TGFB2 TGFBI TGM2 THBD THEMIS2 THSD4 THY1 TIFAB TIMP3 TIPE2 TKFC TLR1 TLR2 TLR8 TMC1 TMC8 TMEM100 TMEM106A TMEM119 TMEM132A TMEM156 TMEM158 TMEM176A TMEM176B TMEM200A TMEM225B TMEM237 TMEM273 TMEM47 TMEM71 TMOD2 TMT1B TNC TNFAIP6 TNFAIP8 TNFRSF13C TNFRSF6B TNS1 TOP2A TPM2 TPST1 TPX2 TRAF3IP3 TREH TREM1 TREM2 TRIM46 TRMT6 TRMT9B TRPA1 TRPM2 TRPS1 TRPV2 TRPV4 TSEN2 TSHZ3 TSPAN4 TSPYL5 TTLL7 TUBA1A TWIST2 TYROBP UBE2C UBE2S UBXN10 UCHL1 UCN2 UFSP1 UGT1A1 UGT2A3 UGT2B10 UGT2B7 UHRF1 ULBP2 UNC5CL UNC93A USP13 USP44 USP50 UTP15 VASH1 VASN VAT1L VAV1 VCAM1 VCAN VEGFC VEPH1 VGLL3 VIM VSIG4 VSTM2L VTCN1 VWA1 WARS1 WAS WDFY4 WDR62 WFDC1 WFDC2 WFDC3 WNT1 WNT5A WNT5B WSCD1 YOD1 YPEL4 ZBP1 ZBTB10 ZBTB24 ZC3H12C ZCCHC24 ZEB1 ZEB2 ZFAND5 ZIK1 ZNF185 ZNF35 ZNF367 ZNF385A ZNF469 ZNF521 ZNF530 ZNF551 ZNF569 ZNF667 ZNF677 ZNF804A

Column: ADVS-12-2411233-s002.xlsx-DEGs_EMFvsE-external_gene_name
Genes (1284): A1BG A2M AADAC ABCA1 ABCG2 ABCG5 ABI3 ACE ACKR3 ACP3 ACTA2 ACTG2 ACTN1 ACTRT3 ACY3 ADA2 ADAM12 ADAM19 ADAM28 ADAM33 ADAMDEC1 ADAMTS1 ADAMTS10 ADAMTS12 ADAMTS2 ADAMTS4 ADAMTS5 ADAMTS7 ADAMTSL4 ADGRA2 ADGRE1 ADGRE3 ADGRL2 ADRB2 AEBP1 AEN AFAP1L1 AGAP2 AHRR AIF1 AJAP1 AK5 AKAP12 AKR1B1 AKR1B10 AKR1C4 AKT3 ALDH1L2 ALDH3B2 ALDOB ALPG ALPP AMOTL2 ANGPT1 ANGPTL2 ANKDD1A ANKFN1 ANKRD22 ANKRD36C ANO4 ANPEP ANTXR1 ANXA13 ANXA6 APBA2 APOE AQP11 AQP3 AQP5 AQP7 AQP9 ARAP3 ARHGAP22 ARHGAP23 ARHGAP24 ARHGAP25 ARHGAP30 ARHGAP31 ARHGAP9 ARHGDIB ARHGEF25 ARHGEF6 ARL4D ARMCX2 ARSI ARSJ AS3MT ASF1B ASPH ASPM ATF7IP2 ATOH8 ATP10B ATP8B2 AURKB B3GNT7 BAG2 BASP1 BCAT1 BCL2A1 BCL6 BCO1 BDNF BGN BHMT2 BIRC5 BIRC7 BLM BMAL2 BNC1 BNC2 BNIP5 BOC BPHL BTK BTN1A1 C11orf96 C14orf132 C1QA C1QB C1QC C1QTNF12 C1R C1S C1orf162 C21orf91 C2CD4B C3AR1 C3orf18 C3orf70 C5AR1 CACNA1C CACNB1 CALHM2 CALHM5 CALU CAMK1 CAMK1D CARD14 CARD9 CARMIL2 CARNS1 CASP1 CASP10 CASP5 CAV1 CAVIN2 CAVIN3 CBLN2 CBR1 CCBE1 CCDC102B CCDC33 CCDC40 CCDC71L CCDC74A CCDC8 CCDC80 CCK CCL2 CCL3 CCL3L3 CCL4 CCL7 CCL8 CCN1 CCN2 CCN4 CCNB2 CCR1 CCR5 CD101 CD109 CD14 CD163 CD163L1 CD209 CD248 CD274 CD300A CD300E CD300LB CD300LF CD33 CD38 CD4 CD44 CD48 CD52 CD53 CD55 CD84 CD86 CD93 CDC14A CDC42EP3 CDH11 CDH13 CDH2 CDH3 CDH6 CDIN1 CDK14 CEACAM1 CEACAM8 CEBPD CELSR1 CENPA CENPK CEP112 CEP170 CEP85L CERCAM CFAP57 CFAP65 CFH CFI CFL2 CFP CH25H CHAC1 CHI3L1 CHIT1 CHL1 CHN1 CHP2 CHRD CHRM2 CHST3 CIB2 CIBAR1 CIITA CIP2A CISD1 CITED1 CITED4 CLCA4 CLDN11 CLDN15 CLEC11A CLEC2B CLEC4E CLEC5A CLEC7A CLIP3 CLK1 CLMP CMKLR1 CMTM3 CNIH2 CNKSR3 CNN1 CNRIP1 CNTF CNTFR CNTLN COL12A1 COL1A1 COL1A2 COL3A1 COL4A5 COL4A6 COL5A1 COL5A2 COL6A2 COL6A3 COL8A1 COL8A2 COLEC10 COLEC12 COPZ2 CORO1A CORO2B COX7A1 CPED1 CPM CPXM2 CPZ CR1 CREB3L3 CRIP2 CRISPLD2 CRYAB CRYBB3 CSF2RA CSF2RB CSF3R CSPG4 CSRP2 CST1 CSTA CTF1 CTHRC1 CTPS1 CTSK CTXN1 CXCL11 CXCL14 CXCL2 CXCL3 CXCL8 CXCR4 CYBB CYGB CYP17A1 CYP1B1 CYP26B1 CYP2B6 CYP2C19 CYP2C9 CYP2D6 CYRIA CYTH4 DBN1 DCANP1 DCHS1 DCN DCSTAMP DDC DDIT4 DDR2 DDX28 DENND2A DEPP1 DGAT1 DHRS11 DIRAS2 DKK1 DKK3 DLC1 DLGAP5 DLK2 DLL4 DNAH5 DNAH8 DNALI1 DNMT1 DNMT3B DOCK10 DOCK2 DOCK8 DOK2 DPEP2 DPF3 DPYD DPYSL3 DPYSL4 DRAM1 DSEL DTL DTX3 DUOX2 DUOXA2 DUSP1 DUSP2 DZIP1 E2F7 EDA2R EDIL3 EDNRA EDNRB EFS EGR1 EGR2 EHD2 EHD3 ELK3 ELMO1 ELOVL4 EMID1 EMILIN1 EMILIN2 EML1 EMP3 ENG ENKUR ENTPD3 EPHA4 EPHB2 EPHB3 ERFE ETNK2 ETS1 ETV1 EVC EVI2A EYS F10 F2RL2 FABP2 FABP5 FADS6 FAM120C FAM124A FAM167A FAM171B FAM20C FAM43A FAM47E FAM78A FANCA FAP FARP1 FAT4 FBLN1 FBLN2 FBLN5 FBN1 FBN2 FBXL7 FBXO5 FCAR FCER1G FCGR1A FCGR2A FCGR2B FCGR2C FCGR3A FCMR FCN1 FERMT2 FERMT3 FES FEZ1 FGD3 FGF1 FGF2 FGF5 FGF7 FGFR1 FGR FHAD1 FHL1 FHL3 FIBIN FILIP1L FJX1 FKBP10 FKBP14 FKBP5 FKBP7 FLI1 FLNA FLNC FLT1 FLVCR1 FMN2 FMNL1 FMO5 FN1 FOSB FOSL1 FOXF1 FOXF2 FOXM1 FPR1 FPR2 FPR3 FRMD1 FRMD4B FRMD6 FSTL1 FTH1 FXYD6 FYB1 FZD2 FZD8 G0S2 GADD45B GAL GALNT15 GAS7 GBA3 GBP4 GCAT GDA GFRA1 GGT5 GIMAP4 GIMAP6 GINS4 GIPC3 GJA1 GLI2 GLI3 GLIPR1 GLIPR2 GLRA2 GLT8D2 GMFG GNA15 GNB4 GNG11 GNG2 GOLM1 GPATCH4 GPNMB GPR161 GPR176 GPR183 GPR20 GPR3 GPR34 GPR37 GPR75 GPR84 GPRC5D GPSM1 GPSM3 GPX2 GPX4 GPX8 GRAMD2A GREM1 GREM2 GRID2 GSTM5 GYPC H2BC9 H4C16 H4C8 HAAO HACD4 HACL1 HAMP HAS2 HAVCR2 HCK HCLS1 HCST HDGFL3 HEG1 HELB HGF HHEX HIP1 HK1 HK3 HLA-DPA1 HLA-DQA1 HLA-DRB5 HLX HMGA2 HOMER3 HOXB2 HOXB3 HOXB4 HOXB5 HOXB6 HPDL HPGDS HS3ST3A1 HS3ST3B1 HSD17B2 HSPB6 HSPE1-MOB4 HTR1D HTR3A HTRA1 HTRA3 HVCN1 ID4 IER3 IFFO1 IFI16 IFI30 IFITM1 IFITM2 IFITM3 IFT38 IFT56 IGDCC4 IGF2 IGFBP1 IGFBP5 IGFBP6 IGFBP7 IGIP IGSF6 IKZF1 IL10RA IL11 IL13RA2 IL15RA IL16 IL17REL IL1R1 IL27RA IL33R IL4I1 IL6 IL7R IMPDH1 INA INHBA INHBB INMT INPP5J INSYN2B IRAG2 IRAK3 ISLR ITGA1 ITGA11 ITGA4 ITGA5 ITGA8 ITGAX ITGB2 ITGB3 ITGB7 ITGBL1 ITPRIP JAKMIP2 JAM3 KATNAL1 KAZN KCNAB2 KCNE4 KCNJ2 KCNQ4 KCTD12 KCTD15 KHDRBS3 KHK KIAA0040 KIAA1614 KIAA1755 KIF11 KIF18A KIF20A KIF23 KIT KITLG KLF10 KLF11 KLF2 KLF8 KLHL5 KLHL6 KLK1 KPNA2 KRABD3 KRT16 KRT6A KRT6B KRTAP1-5 KRTAP2-3 KYNU L1CAM LAIR1 LAMA1 LAMB1 LAMC1 LAPTM5 LARP6 LASP1NB LAYN LCN2 LCP1 LCP2 LDOC1 LEAP2 LGALS1 LHFPL6 LILRA1 LILRA2 LILRA5 LILRA6 LILRB1 LILRB2 LILRB3 LILRB4 LILRB5 LIMCH1 LIMD2 LIMS2 LIN7A LINGO3 LMCD1 LMO2 LOX LOXL2 LOXL3 LPL LRCH2 LRP11 LRP12 LRRC17 LRRC25 LRRC73 LRRC8C LRRK2 LRRN3 LSMEM1 LSP1 LST1 LTB4R2 LTBP2 LTV1 LY6D LY86 LY96 MAB21L2 MAF MAFB MAGEH1 MAK16 MALRD1 MAML2 MAMLD1 MAN1C1 MAP10 MAP1A MAP1B MAP2 MAPK11 MAPK12 MARCHF4 MARCO MATK MB MCAM MCM10 MCM4 MCTP1 MDFI MEI1 MEIS3 MEP1B MFAP2 MFAP4 MICU3 MINAR1 MITF MMP17 MMP2 MMP3 MMP9 MN1 MNDA MOXD1 MPDZ MPEG1 MPP2 MRAS MRC1 MRC2 MRGPRF MS4A10 MS4A15 MS4A4A MS4A6A MS4A7 MSC MSN MSR1 MSRB3 MT1E MT1H MT1X MT2A MTARC1 MTBP MTSS2 MTTP MUC1 MUC4 MYBL1 MYBL2 MYC MYO1A MYO1F MYO1G MYO5A MYOT NACAD NAGS NAV2 NAV3 NBPF10 NCAPG NCF1 NCF4 NCKAP1L NCOA7 NCS1 NDC80 NEGR1 NES NEURL1B NEURL3 NEXN NFAM1 NFKBIZ NHLRC1 NIBAN1 NID1 NKAIN3 NKD2 NLGN2 NLGN3 NLRC4 NLRP1 NLRP3 NME1 NNMT NOG NOL6 NOP2 NOP56 NOS2 NOTCH1 NOTCH2 NR1I3 NR2F1 NR4A1 NR4A2 NREP NRG1 NRIP3 NRP1 NRROS NSG1 NT5DC2 NTM NTN4 NTSR1 NUAK2 NUPR1 NWD1 NXPE3 NYNRIN OAS2 ODC1 OGFRL1 OIT3 OLFML2B OLFML3 OSCAR OSMR OTC OXER1 P2RY13 P3H2 PAEP PAMR1 PANX2 PAPPA PARVB PARVG PBLD PCDH18 PCDH7 PCDH9 PDCD1LG2 PDE1C PDE4B PDGFRA PDGFRB PDPN PDZK1 PDZK1IP1 PDZRN3 PECAM1 PGBD2 PHETA2 PHGDH PHLPP2 PI4K2B PIEZO2 PIGW PIK3CG PIK3R5 PITX1 PKLR PLA2G12B PLA2G2A PLAGL1 PLAT PLAU PLCB2 PLEK PLEKHF1 PLEKHO1 PLEKHO2 PLK2 PLSCR1 PLTP PLXND1 PMAIP1 PNMA2 PNMA8A PNPLA1 POGLUT3 POLQ POLR3G POPDC1 POPDC3 POSTN POU2F2 PP2D1 PPIL1 PPP1R3F PPP2R2C PPT1 PRAM1 PRC1 PRDX6 PREX1 PRICKLE1 PRICKLE2 PRKAR2B PRKCB PRKD1 PRKG1 PRR11 PRR16 PRR5-ARHGAP8 PRRX1 PRRX2 PRSS27 PRUNE2 PSAT1 PSD PSG4 PSMC3IP PTGER3 PTGES PTGFR PTGIR PTGIS PTGS1 PTGS2 PTH2R PTN PTPN13 PTPN7 PTPRC PTPRO PTPRS PTX3 PXDN PYGL QKI RAB23 RAB36 RARRES2 RASAL1 RASAL3 RASGRP3 RASGRP4 RASSF8 RBMS3 RBP2 RCSD1 RDX RECK REEP2 REM2 RFC3 RFLNB RFTN1 RGCC RGMB RGS16 RGS19 RGS2 RGS20 RGS5 RHBDF2 RHOB RIMS3 RIPOR3 RNASE2 RNF130 RNF144B RNF183 ROBO2 RRAD RRS1 RSKR RSRP1 RTN1 RUNX2 S100A5 S100A8 S100A9 S100B S1PR3 SACK1A SACK1D SALL1 SAMD11 SAMSN1 SASH3 SCAPER SCARA3 SCARF2 SCIMP SCN1B SCN9A SCUBE1 SDC2 SDK1 SDK2 SELENOM SELPLG SEMA4A SEMA6A SEMA6B SEMA6C SEPTIN5 SERPINA1 SERPINA3 SERPINA5 SERPINB3 SERPINB4 SERPINE1 SERPINF1 SERPINF2 SERPING1 SERTAD4 SFRP1 SFRP5 SGCE SGIP1 SGK1 SH3PXD2B SHC3 SHOX2 SI SIGLEC1 SIGLEC10 SIGLEC11 SIGLEC14 SIGLEC7 SIGLEC9 SIK1 SIRPB2 SIX1 SIX4 SKA1 SKA3 SLA SLAMF7 SLAMF8 SLC12A5 SLC15A3 SLC16A6 SLC17A4 SLC1A3 SLC1A5 SLC23A3 SLC26A3 SLC28A1 SLC28A2 SLC2A10 SLC2A3 SLC2A5 SLC30A4 SLC36A1 SLC3A1 SLC43A3 SLC45A4 SLC46A1 SLC46A3 SLC51A SLC51B SLC5A1 SLC6A14 SLC6A19 SLC6A4 SLC6A9 SLC7A5 SLC8A1 SLC9B2 SLFN12 SLITRK5 SLITRK6 SLURP2 SMAD9 SMARCA1 SMIM24 SMLR1 SMTN SMURF2 SNAI1 SNAI2 SNPH SNX20 SOCS1 SOCS2 SOCS3 SOWAHC SOWAHD SOX9 SPARC SPI1 SPN SPOCD1 SPOCK1 SPOCK2 SPON2 SPP1 SPRY2 SRGN SRM SRPX SRPX2 SSC5D SSUH2 ST3GAL5 ST6GALNAC2 ST8SIA4 STAB1 STAC STARD13 STC1 STC2 STEAP3 STEAP4 STING1 STKLD1 STMN1 STMN2 STMN3 STRA6 STRIP2 STS SULF1 SULT1A2 SULT1A4 SV2A SVEP1 SYDE1 SYNC SYNE1 SYT1 SYT11 TAMALIN TANGO6 TBC1D10C TBX10 TBX2 TCEAL3 TCEAL7 TCF21 TCF4 TCN1 TEK TENT5B TFAP2C TFEC TFPI2 TGFB1I1 TGFB2 TGFBI TGM2 THBD THEMIS2 THSD4 THY1 TIFAB TIMP3 TIPE2 TKFC TLR1 TLR2 TLR8 TMC1 TMC8 TMEM100 TMEM106A TMEM119 TMEM132A TMEM156 TMEM158 TMEM176A TMEM176B TMEM200A TMEM225B TMEM237 TMEM273 TMEM47 TMEM71 TMOD2 TMT1B TNC TNFAIP6 TNFAIP8 TNFRSF13C TNFRSF6B TNS1 TOP2A TPM2 TPST1 TPX2 TRAF3IP3 TREH TREM1 TREM2 TRIM46 TRMT6 TRMT9B TRPA1 TRPM2 TRPS1 TRPV2 TRPV4 TSEN2 TSHZ3 TSPAN4 TSPYL5 TTLL7 TUBA1A TWIST2 TYROBP UBE2C UBE2S UBXN10 UCHL1 UCN2 UFSP1 UGT1A1 UGT2A3 UGT2B10 UGT2B7 UHRF1 ULBP2 UNC5CL UNC93A USP13 USP44 USP50 UTP15 VASH1 VASN VAT1L VAV1 VCAM1 VCAN VEGFC VEPH1 VGLL3 VIM VSIG4 VSTM2L VTCN1 VWA1 WARS1 WAS WDFY4 WDR62 WFDC1 WFDC2 WFDC3 WNT1 WNT5A WNT5B WSCD1 YOD1 YPEL4 ZBP1 ZBTB10 ZBTB24 ZC3H12C ZCCHC24 ZEB1 ZEB2 ZFAND5 ZIK1 ZNF185 ZNF35 ZNF367 ZNF385A ZNF469 ZNF521 ZNF530 ZNF551 ZNF569 ZNF667 ZNF677 ZNF804A
